Gene lists read by software from the paper's tables and supplementary files (Rummagene). Names were converted to human gene symbols, whatever the organism studied; row order is not kept.

Genes (1492): AADAC, ABCA12, ABCA3, ABCB1, ABCB6, ABCC3, ABHD2, ABHD3, ABHD4, ABL2, ABTB3, ACAP3, ACSM3, ACYP2, ADAM19, ADAMTS16, ADAMTS17, ADAP2, ADAT2, ADCY7, ADCY9, ADGRF1, ADGRV1, ADM2, ADTRP, AFAP1L1, AFF3, AGA, AGAP3, AGPAT4, AHNAK, AHNAK2, AHR, AHRR, AIP, AJUBA, AKAP12, AKAP3, AKNA, AKT3, ALDH1A3, ALDH1L1, ALDH1L2, ALDH2, ALG14, ALG8, ALPK1, ALPK3, AMMECR1, AMN1, AMOTL1, AMPD3, ANG, ANK2, ANKLE1, ANKRD11, ANKRD13B, ANKRD18A, ANKRD2, ANKRD28, ANKRD33B, ANKRD52, ANKRD6, ANKS6, ANO1, ANTXR2, ANXA10, AOPEP, AP1S3, AP3S1, AP4S1, APBB1, APH1B, APLF, APOBEC3B, APOL6, APOLD1, ARHGAP11B, ARHGAP19, ARHGAP22, ARHGAP23, ARHGAP24, ARHGAP29, ARHGAP30, ARHGAP31, ARHGAP40, ARHGDIB, ARHGEF2, ARHGEF28, ARHGEF39, ARL14, ARL14EPL, ARL17B, ARL4C, ARMCX5, ARSK, ARVCF, ASF1A, ASNS, ASPNAT, ATAD3A, ATAD3B, ATF6, ATF7IP2, ATG13, ATOSB, ATP2C2, ATP6V1E2, AXIN2, AZIN2, B3GALNT1, B3GALT5, B3GNT2, B4GALNT1, B4GALNT3, BACH2, BAG1, BARX2, BATF2, BAZ1A, BBS10, BBX, BCAR3, BCDIN3D, BCKDHB, BCL2L11, BCL9L, BCOR, BEND3, BEST1, BET1, BEX2, BICDL1, BLVRB, BMP4, BMP8B, BORCS6, BPNT1, BRSK2, BTBD8, BTD, BTF3L4, BTG1, BTN3A3, BTNL9, C11orf65, C14orf132, C1R, C2orf68, C3orf52, C4orf36, C6orf132, CA13, CABLES1, CACNB4, CALB2, CALCOCO2, CAMK1D, CAMK2D, CAMK2N1, CAMK2N2, CAMK4, CAMKK1, CANT1, CAPN5, CAPS2, CARF, CARMIL2, CARS1, CASP10, CASP4, CAVIN1, CBR4, CCDC112, CCDC122, CCDC149, CCDC15, CCDC157, CCDC163, CCDC171, CCDC24, CCDC69, CCDC88C, CCDC9B, CCN1, CCN2, CCN3, CCNB2, CCNE2, CCNG2, CCNJL, CCPG1, CD109, CD44, CD47, CD59, CD9, CD99, CDC23, CDC25C, CDC42BPA, CDIN1, CDK19, CDK6, CDKN2AIP, CDKN3, CDV3, CEACAM1, CEBPA, CECR2, CENPA, CEP120, CEP170, CERCAM, CETN3, CFAP20DC, CFAP69, CFAP92, CGN, CHAC1, CHD3, CHD7, CHD9NB, CHDH, CHML, CHST11, CHST2, CHST3, CHST6, CHST7, CILP2, CITED1, CITED2, CKAP4, CLCF1, CLCN2, CLCN3, CLDN7, CLGN, CLMP, CLYBL, CMIP, CMTM7, CNN1, CNN3, CNOT12, CNOT6, CNTLN, CNTNAP2, CNTNAP3, CNTNAP3B, CNTNAP3C, COBL, COBLL1, COL12A1, COL13A1, COL4A4, COL4A5, COL4A6, COL5A2, COL6A1, COL9A2, COMT, COPS8, COQ2, CORO1C, CORO2A, CORO6, COX7A2L, CPA4, CPEB3, CPS1, CPT1C, CPVL, CR2, CREB3L4, CRIM1, CRIP1, CRIP2, CROCC, CRYM, CSKMT, CSPG4, CSRP1, CSTA, CTDSP2, CTHRC1, CTSC, CXCL2, CYB5A, CYB5D2, CYB5R2, CYP1B1, CYP2R1, CYP4F11, CYSRT1, CYTH1, DACT3, DAGLB, DAPP1, DARS2, DCAF4, DCLK1, DCLK2, DCUN1D2, DDAH1, DDI2, DDIT3, DDIT4, DDN, DDX10, DDX60, DDX60L, DENND2B, DENND2C, DENND5B, DEPDC1, DEPDC4, DET1, DGKE, DGKQ, DGLUCY, DHRS2, DHTKD1, DIRAS3, DIXDC1, DKK1, DLGAP5, DMBX1, DMGDH, DNAAF11, DNAAF4, DNAH5, DNAH6, DNAI4, DNAJC1, DNAJC12, DNASE2, DNMBP, DNMT3B, DOCK9, DOP1B, DORIP1, DPP4, DPYSL4, DSC2, DSC3, DSP, DST, DTX4, DUOX1, DUSP1, DUSP19, DUSP2, DUSP4, DUSP7, DVL1, DYNC1H1, DZANK1, DZIP3, E2F1, E2F4, E2F7, EBAG9, ECI1, EEF1AKMT4, EFCC1, EFHD2, EFNB2, EFR3A, EFR3B, EGFR, EGR1, EGR3, EHF, EID3, EIF2S2, EIF2S3, ELAPOR1, ELL2, ELMOD2, EMB, EML1, EML5, EML6, EMP1, ENAH, ENC1, ENKD1, ENO2, ENOSF1, ENOX1, EPB41L4A, EPHA4, EPPK1, EPS8, ERICH2, ERLEC1, ERP29, ESAM, ESRP1, ESYT1, ESYT2, ETFBKMT, ETFDH, ETS2, ETV5, EVI5L, EXOSC10, EXPH5, F3, FAABTP, FAAH2, FABP6, FADS2, FAM107B, FAM110A, FAM161A, FAM167A, FAM193A, FAT1, FAXC, FBLIM1, FBXO10, FBXO16, FBXO25, FBXO4, FBXO44, FBXO48, FBXO9, FCGBP, FCSK, FECH, FGD6, FGF1, FGF19, FGF9, FGFBP3, FGFR1, FGGY, FHAD1, FHDC1, FHIP1A, FHL2, FHOD3, FLYWCH1, FMNL3, FNDC3A, FOS, FOSB, FOSL2, FOXC1, FOXJ2, FOXL1, FOXO3, FRMD5, FSD1L, FSTL3, FTH1, FTL, FUT1, FUT3, FYN, FZD2, FZD6, GABPB2, GABRG2, GALM, GALNT14, GAREM1, GARS1, GATM, GBA1, GBP3, GBX2, GCLC, GCNT3, GCSAM, GDF15, GDPD1, GEM, GEMIN5, GFM2, GFOD1, GFPT1, GFPT2, GFY, GGACT, GGT1, GIT1, GJB3, GJC1, GLIS3, GLRX, GLUL, GMPR, GNAI1, GNAL, GNAZ, GNG4, GOLGA6L10, GOLGA6L9, GOLIM4, GOLT1A, GOT1, GPC4, GPR161, GPR180, GPR39, GPR87, GPRC5C, GPSM1, GPT2, GPX8, GRAMD1B, GRAMD2A, GRB10, GRB14, GREB1, GREB1L, GRHL1, GRIN2B, GRK5, GRN, GSDME, GSN, GTF2IRD1, GTPBP2, GULP1, GXYLT2, GYG1, H2AZ1, HAGHL, HAPLN3, HAS3, HAVCR2, HAX1, HBE1, HBP1, HCN2, HECTD4, HECW1, HEG1, HERC1, HERC5, HES1, HES4, HFE, HIF1A, HIVEP3, HKDC1, HMGN3, HMGN5, HMMR, HMOX1, HNF1B, HNF4G, HNRNPA1, HNRNPA1L3, HOMER2, HOXA11, HOXB13, HOXB2, HOXB3, HOXB4, HOXB5, HOXB8, HOXB9, HOXC6, HOXD8, HPSE, HRG, HRH1, HSD11B2, HSD17B11, HSD3B7, HSH2D, HSPA13, HSPB8, HSPG2, HTATIP2, HTR7, IAH1, ICMT, ID3, IDH1, IER5, IFI35, IFTAP, IGF2BP3, IGF2R, IGFL1, IGSF3, IL1A, IL1R1, IL1RN, IL20RB, IL21R, IL23A, IL32, IL6R, INAFM2, INAVA, ING1, INHBA, INHBE, INPP4B, INPP5B, INTS3, IQCJ-SCHIP1, IQSEC1, IRAK1BP1, IRF5, IRF6, IRF9, IRS2, ISCU, ISG20, ISL2, ISY1-RAB43, ITGA1, ITGA6, ITGB1, ITGB8, ITPKB, ITPR2, ITPRID2, ITSN1, JAG1, JAG2, JAK2, JAZF1, JCAD, JDP2, JMY, JPH1, JUN, KCNAB1, KCNC4, KCND1, KCNG1, KCNH3, KCNJ11, KCNK3, KCNK6, KCNN4, KCTD18, KDM4A, KDM4D, KHDRBS3, KIAA0040, KIAA0513, KIAA0586, KIAA1217, KIAA1958, KIF13A, KIF20A, KIF21B, KIF2C, KIF3C, KIF5A, KIFC3, KIRREL1, KITLG, KIZ, KLF12, KLF16, KLF6, KLF7, KLHDC7B, KLHL17, KLHL21, KLHL29, KLHL35, KLK6, KLRC2, KPNA4, KRCC1, KRT13, KRT14, KRT15, KRT16, KRT19, KRT20, KRT222, KRT5, KRT6A, KRT6B, KRT8, KRT81, KRTAP2-3, KRTCAP3, KTN1, L1CAM, LACTB2, LAMA2, LAMA3, LAMB1, LAMB3, LAMC3, LAMP3, LARP6, LARP7, LAT2, LBH, LCN2, LFNG, LGALS3BP, LGALSL, LGR4, LHFPL6, LHX6, LIF, LIPG, LIPH, LIX1L, LMNA, LMO4, LOC102724428, LOC128706666, LONP1, LONRF1, LONRF2, LPAR1, LPIN2, LPP, LRAT, LRFN1, LRIF1, LRP1B, LRRC37A3, LRRC46, LRRC49, LRRC8C, LRRCC1, LTK, LTN1, LURAP1L, LUZP1, LYPD6B, LYPLAL1, LYST, MAB21L4, MACF1, MACIR, MACROH2A2, MAGED1, MAGEE1, MAGI1, MAL2, MAMDC2, MAML2, MAMLD1, MAN1A1, MAN2A2, MAN2B1, MAOA, MAOB, MAP1A, MAP1B, MAP1LC3B, MAP1LC3B2, MAP2, MAP2K1, MAP2K3, MAP3K15, MAP3K21, MAP7D1, MAPDA, MAPK11, MAPK15, MAPRE2, MAPRE3, MARCHF3, MARCHF4, MARCKS, MARS1, MARS2, MAST2, MATCAP1, MBD5, MBOAT1, MCAM, MDN1, MED13L, MED7, MERTK, METAP1D, METRNL, METTL4, MEX3B, MFAP3L, MIA2, MICALL1, MICALL2, MILR1, MIMS1, MKX, MLPH, MLXIPL, MMP1, MMP23B, MNT, MOCOS, MOK, MOSPD1, MOSPD2, MPP2, MPP7, MR1, MST1R, MSX1, MT1X, MTBP, MTCL1, MTERF2, MTHFD2, MTSS2, MTUS1, MUC1, MUSK, MXRA8, MYB, MYBL1, MYC, MYCL, MYH15, MYH9, MYL9, MYO6, MYOF, MYOM3, MYPN, NADK, NADK2, NAGS, NARS1, NAT1, NAV3, NBPF19, NCALD, NCEH1, NDRG1, NEBL, NECTIN3, NEDD4, NEDD4L, NEK11, NEK3, NEMP2, NEO1, NEU1, NF2, NFATC2, NFE2L1, NGEF, NGFR, NIBAN1, NINJ1, NINL, NIPAL2, NIT1, NKX6-1, NLRC5, NLRP1, NLRP2, NME1-NME2, NMU, NOG, NOP2, NOP56, NOTCH3, NOXO1, NPAS2, NPHP4, NPIPB13, NQO2, NR1D1, NR2F1, NR4A1, NR4A2, NR4A3, NR5A2, NRG1, NT5E, NUCB1, NUCB2, NUDT7, NUDT8, NUP88, NUPR1, NXT2, OCLN, ODAD2, OGFOD2, OGFRL1, OIP5, OMA1, OPLAH, OR51B2, OR51B4, OR51B5, OSBPL1A, OSBPL3, OSGIN1, P3H1, P3H2, PABIR2, PABIR3, PABPC1L, PACSIN1, PACSIN3, PAG1, PALLD, PALM2AKAP2, PALM3, PAM, PANX2, PAPOLG, PARD6A, PARP8, PASK, PBX1, PCBP4, PCK2, PDCD2L, PDCD4, PDE10A, PDE2A, PDE4B, PDE4D, PDE9A, PDLIM1, PDLIM2, PDLIM3, PDLIM5, PDZD7, PEA15, PECR, PELI1, PELI2, PER3, PERP, PEX5, PEX7, PFKFB3, PGAP1, PGD, PGPEP1, PHC1, PHGDH, PIF1, PIGP, PIGV, PIK3C2B, PINK1, PIP5KL1, PIR, PITPNM2, PKIB, PLA2G6, PLA2G7, PLAT, PLAU, PLAUR, PLCB1, PLCE1, PLD6, PLEKHA2, PLEKHA4, PLEKHA6, PLEKHB1, PLEKHF1, PLEKHG1, PLEKHG2, PLEKHG6, PLEKHN1, PLGRKT, PLK2, PLPP1, PLPP3, PLPP5, PLTP, PLXNA2, PMP22, POC1A, PODXL, POLE4, POU6F1, PPARGC1B, PPFIBP1, PPIL6, PPM1B, PPM1H, PPM1L, PPM1M, PPP1R13L, PPP1R14C, PPP1R1C, PPP1R3D, PPP2R5B, PPP3CA, PPP3CB, PPRC1, PPTC7, PRAG1, PRDM1, PRDM16, PRDX1, PRELID2, PRKAA2, PRKCA, PRKG2, PRPH, PRPS2, PRR11, PRR36, PRRG4, PRSS16, PRSS23, PRSS53, PRSS8, PRXL2B, PRXL2C, PSAT1, PSD3, PSMB9, PSMD10, PSPH, PSRC1, PTER, PTGER4, PTGS1, PTK2B, PTP4A1, PTP4A2, PTPDC1, PTPN1, PTPN12, PTPN14, PTPRG, PTPRJ, PTPRK, PUSL1, PWWP3B, PXMP4, PXN, PYCR1, RAB31, RAB3B, RAB40A, RAB43, RAB5B, RABEP2, RAC2, RADIL, RARG, RASA1, RASAL2, RASL11A, RASSF8, RBCK1, RBL2, RCAN1, REEP2, REEP3, RELT, REP15, RERG, RFX2, RGCC, RGS17, RGS2, RGS3, RHOQ, RHOV, RIF1, RILPL1, RIOX1, RMI2, RNASEL, RND1, RNF128, RNF144A, RNF185, RNF19B, RNF215, RNF217, RNF223, RNF32, RNF43, RNFT1, RNFT2, ROBO3, ROBO4, RP9, RPP30, RPS6KA5, RRAS, RRP12, RSL24D1, RSU1, RTL8A, RTN2, RUMY2, RUNDC3B, RUSC2, RYR1, S100A14, S100A4, SACK1B, SACS, SAMD3, SAMD4A, SAMD5, SAMHD1, SATB2, SAV1, SCARA3, SEC14L1, SEC14L2, SEL1L, SEL1L3, SEMA3A, SEMA3B, SEMA3C, SEMA7A, SEPHS2, SERPINB2, SERPINB5, SERPINB8, SERPINE1, SERTAD3, SESN2, SFN, SFXN3, SGK1, SGK3, SGMS2, SGPP2, SGTB, SH2B3, SH3BP4, SH3BP5L, SH3KBP1, SH3TC1, SHANK2, SHANK3, SHC1, SHFL, SHMT2, SIAE, SIK3, SIL1, SIPA1L3, SKI, SLAMF7, SLC12A2, SLC15A1, SLC16A13, SLC16A5, SLC16A6, SLC1A4, SLC1A5, SLC20A1, SLC22A15, SLC25A10, SLC25A19, SLC25A53, SLC29A1, SLC2A3, SLC2A4RG, SLC31A1, SLC33A1, SLC35A1, SLC35A5, SLC35D2, SLC35E4, SLC35F6, SLC37A2, SLC38A10, SLC38A3, SLC43A1, SLC43A2, SLC45A1, SLC4A3, SLC4A7, SLC5A1, SLC6A8, SLC6A9, SLC71A1, SLC7A11, SLC7A5, SLC9A1, SLC9D1, SLFN5, SLIT2, SLK, SMAP1, SMARCA1, SMARCA2, SMG1, SMIM14, SMIM30, SMPD3, SMTN, SNAI2, SNX30, SNX9, SOCS1, SOCS3, SORBS1, SORL1, SOS2, SOWAHC, SOX12, SOX13, SOX4, SOX8, SOX9, SPATA13, SPATA17, SPATC1L, SPCS2, SPEF1, SPRR1B, SPRR2D, SPRY1, SPRY2, SPTB, SPX, SQOR, SRD5A3, SRGAP3, SRXN1, SSH2, ST6GALNAC5, STEAP1, STEAP2, STK40, STN1, STON2, STPG1, STRIP2, STXBP6, SULT1A3, SUMF1, SUMO1, SUMO3, SUN3, SUSD3, SUSD6, SVIL, SYBU, SYNE2, SYNPO2, SYT1, SYT12, SYT7, SYTL1, SYTL4, TAF11, TAGLN, TBC1D19, TBC1D20, TBC1D32, TBC1D4, TBL1X, TC2N, TCAF2, TCAIM, TCEA1, TCEAL8, TCEANC2, TCF7L1, TCN2, TEAD1, TEAD4, TEF, TENM3, TENT5B, TESK2, TFAP4, TFCP2L1, TFR2, TGM1, TGM2, THBS1, THEMIS2, TIAM1, TIAM2, TIMP1, TINAGL1, TIPARP, TLCD2, TLCD4, TLN2, TLR3, TLR6, TM4SF1, TM7SF2, TMC4, TMCC3, TMED7-TICAM2, TMEM109, TMEM125, TMEM131L, TMEM144, TMEM158, TMEM184A, TMEM200A, TMEM201, TMEM221, TMEM255B, TMEM268, TMEM41B, TMEM45A, TMEM51, TMEM52, TMEM63C, TMEM65, TMEM81, TMEM92, TMOD1, TNFAIP2, TNFRSF10B, TNFRSF1A, TNFRSF21, TNFRSF25, TNFSF12, TNIK, TNRC18, TOM1L1, TOM1L2, TOX2, TP53INP2, TP73, TPBG, TRAF1, TRAF3, TRAPPC9, TRIB1, TRIM15, TRIM16, TRIM27, TRIM3, TRIM38, TRIM56, TRIM69, TRIML2, TRIO, TROAP, TRPV1, TRPV6, TRUB1, TSC22D1, TSC22D3, TSEN15, TSHZ1, TSLP, TSN, TSPAN1, TSPAN15, TSPAN18, TSPAN5, TTC21A, TTLL11, TTLL3, TTYH2, TUBA4A, TUBE1, TWF2, TWIST1, TXNDC12, TXNRD1, UAP1L1, UBALD2, UBIAD1, UCP2, ULBP1, ULK1, ULK2, UNC5B, UPP1, URB2, USP40, UTP14A, UTP20, VAMP1, VCAN, VDR, VEGFA, VGLL4, VOPP1, VPS13D, VSNL1, VWA1, VWA5A, VWA5B2, WARS1, WARS2, WASF3, WASHC2C, WDR25, WDR45, WDR5, WDR72, WHRN, WIPF3, WNK2, WNT16, WNT7B, WNT9A, WSB2, WWC1, WWC2, WWTR1, XDH, YARS1, YIPF4, ZBED2, ZBED3, ZBTB17, ZBTB18, ZC3H11B, ZC3H12C, ZC3H14, ZC4H2, ZCRB1, ZCWPW1, ZCWPW2, ZDHHC1, ZDHHC11, ZDHHC11B, ZDHHC14, ZDHHC18, ZDHHC21, ZDHHC9, ZFC3H1, ZFP14, ZFP30, ZFP36L1, ZFP36L2, ZFP90, ZHX2, ZIC2, ZMYND19, ZNF106, ZNF114, ZNF136, ZNF211, ZNF225, ZNF251, ZNF26, ZNF266, ZNF28, ZNF296, ZNF304, ZNF320, ZNF385A, ZNF385B, ZNF391, ZNF416, ZNF440, ZNF45, ZNF468, ZNF485, ZNF487, ZNF512, ZNF514, ZNF530, ZNF541, ZNF548, ZNF551, ZNF566, ZNF585A, ZNF586, ZNF607, ZNF613, ZNF616, ZNF620, ZNF688, ZNF697, ZNF704, ZNF711, ZNF724, ZNF75D, ZNF804A, ZNF84, ZNF875, ZNF91, ZSWIM9
Column: 41598_2024_74391_MOESM2_ESM.xlsx-E_ATF4-def_vs_HCT116_Tg8-Supplementary_Table_2E_Contrast_ATF4-def_Tg_8h_vs_HCT116_Tg_8h; 41598_2024_74391_MOESM2_ESM.xlsx-E_ATF4-def_vs_HCT116_Tg8-Unnamed_1

Genes (1498): AADAC, ABCA12, ABCA3, ABCB1, ABCB6, ABCC3, ABHD2, ABHD3, ABHD4, ABL2, ABTB3, ACAP3, ACSM3, ACYP2, ADAM19, ADAMTS16, ADAMTS17, ADAP2, ADAT2, ADCY7, ADCY9, ADGRF1, ADGRV1, ADM2, ADTRP, AFAP1L1, AFF3, AGA, AGAP3, AGPAT4, AHNAK, AHNAK2, AHR, AHRR, AIP, AJUBA, AKAP12, AKAP3, AKNA, AKT3, ALDH1A3, ALDH1L1, ALDH1L2, ALDH2, ALG14, ALG8, ALPK1, ALPK3, AMMECR1, AMN1, AMOTL1, AMPD3, ANG, ANK2, ANKLE1, ANKRD11, ANKRD13B, ANKRD18A, ANKRD2, ANKRD28, ANKRD33B, ANKRD52, ANKRD6, ANKS6, ANO1, ANTXR2, ANXA10, AOPEP, AP1S3, AP3S1, AP4S1, APBB1, APH1B, APLF, APOBEC3B, APOL6, APOLD1, ARHGAP11B, ARHGAP19, ARHGAP22, ARHGAP23, ARHGAP24, ARHGAP29, ARHGAP30, ARHGAP31, ARHGAP40, ARHGDIB, ARHGEF2, ARHGEF28, ARHGEF39, ARL14, ARL14EPL, ARL17A, ARL17B, ARL4C, ARMCX5, ARSK, ARVCF, ASF1A, ASNS, ASPNAT, ATAD3A, ATAD3B, ATF6, ATF7IP2, ATG13, ATOSB, ATP2C2, ATP6V1E2, AXIN2, AZIN2, B3GALNT1, B3GALT5, B3GNT2, B4GALNT1, B4GALNT3, BACH2, BAG1, BARX2, BATF2, BAZ1A, BBS10, BBX, BCAR3, BCDIN3D, BCKDHB, BCL2L11, BCL9L, BCOR, BEND3, BEST1, BET1, BEX2, BICDL1, BLVRB, BMP4, BMP8B, BORCS6, BPNT1, BRSK2, BTBD8, BTD, BTF3L4, BTG1, BTN3A3, BTNL9, C11orf65, C14orf132, C1R, C2orf68, C3orf52, C4orf36, C6orf132, CA13, CABLES1, CACNB4, CALB2, CALCOCO2, CAMK1D, CAMK2D, CAMK2N1, CAMK2N2, CAMK4, CAMKK1, CANT1, CAPN5, CAPS2, CARF, CARMIL2, CARS1, CASP10, CASP4, CAVIN1, CBR4, CCDC112, CCDC122, CCDC149, CCDC15, CCDC157, CCDC163, CCDC171, CCDC24, CCDC69, CCDC88C, CCDC9B, CCN1, CCN2, CCN3, CCNB2, CCNE2, CCNG2, CCNJL, CCPG1, CD109, CD44, CD47, CD59, CD9, CD99, CDC23, CDC25C, CDC42BPA, CDIN1, CDK19, CDK6, CDKN2AIP, CDKN3, CDV3, CEACAM1, CEBPA, CECR2, CENPA, CEP120, CEP170, CERCAM, CETN3, CFAP20DC, CFAP69, CFAP92, CGN, CHAC1, CHD3, CHD7, CHDH, CHML, CHST11, CHST2, CHST3, CHST6, CHST7, CILP2, CITED1, CITED2, CKAP4, CLCF1, CLCN2, CLCN3, CLDN7, CLGN, CLMP, CLYBL, CMIP, CMTM7, CNN1, CNN3, CNOT12, CNOT6, CNTLN, CNTNAP2, CNTNAP3, CNTNAP3B, CNTNAP3C, COBL, COBLL1, COL12A1, COL13A1, COL4A4, COL4A5, COL4A6, COL5A2, COL6A1, COL9A2, COMT, COPS8, COQ2, CORO1C, CORO2A, CORO6, COX7A2L, CPA4, CPEB3, CPS1, CPT1C, CPVL, CR2, CREB3L4, CRIM1, CRIP1, CRIP2, CROCC, CRYM, CSKMT, CSPG4, CSRP1, CSTA, CTDSP2, CTHRC1, CTSC, CXCL2, CYB5A, CYB5D2, CYB5R2, CYP1B1, CYP2R1, CYP4F11, CYSRT1, CYTH1, DACT3, DAGLB, DAPP1, DARS2, DCAF4, DCLK1, DCLK2, DCUN1D2, DDAH1, DDI2, DDIT3, DDIT4, DDN, DDX10, DDX60, DDX60L, DENND2B, DENND2C, DENND5B, DEPDC1, DEPDC4, DET1, DGKE, DGKQ, DGLUCY, DHRS2, DHTKD1, DIRAS3, DIXDC1, DKK1, DLGAP5, DMBX1, DMGDH, DNAAF11, DNAAF4, DNAH5, DNAH6, DNAI4, DNAJC1, DNAJC12, DNASE2, DNMBP, DNMT3B, DOCK9, DOP1B, DORIP1, DPP4, DPYSL4, DSC2, DSC3, DSP, DST, DTX4, DUOX1, DUSP1, DUSP19, DUSP2, DUSP4, DUSP7, DVL1, DYNC1H1, DZANK1, DZIP3, E2F1, E2F4, E2F7, EBAG9, ECI1, EEF1AKMT4, EFCC1, EFHD2, EFNB2, EFR3A, EFR3B, EGFR, EGR1, EGR3, EHF, EID3, EIF2S2, EIF2S3, ELAPOR1, ELL2, ELMOD2, EMB, EML1, EML5, EML6, EMP1, ENAH, ENC1, ENKD1, ENO2, ENOSF1, ENOX1, EPB41L4A, EPHA4, EPPK1, EPS8, ERICH2, ERLEC1, ERP29, ESAM, ESRP1, ESYT1, ESYT2, ETFBKMT, ETFDH, ETS2, ETV5, EVI5L, EXOSC10, EXPH5, F3, FAABTP, FAAH2, FABP6, FADS2, FAM107B, FAM110A, FAM161A, FAM167A, FAM193A, FAT1, FAXC, FBLIM1, FBXO10, FBXO16, FBXO25, FBXO4, FBXO44, FBXO48, FBXO9, FCGBP, FCSK, FECH, FGD6, FGF1, FGF19, FGF9, FGFBP3, FGFR1, FGGY, FHAD1, FHDC1, FHIP1A, FHL2, FHOD3, FLYWCH1, FMNL3, FNDC3A, FOS, FOSB, FOSL2, FOXC1, FOXJ2, FOXL1, FOXO3, FRMD5, FSD1L, FSTL3, FTH1, FTL, FUT1, FUT3, FYN, FZD2, FZD6, GABPB2, GABRG2, GALM, GALNT14, GAREM1, GARS1, GATM, GBA1, GBP3, GBX2, GCLC, GCNT3, GCSAM, GDF15, GDPD1, GEM, GEMIN5, GFM2, GFOD1, GFPT1, GFPT2, GFY, GGACT, GGT1, GIT1, GJB3, GJC1, GLIS3, GLRX, GLUL, GMPR, GNAI1, GNAL, GNAZ, GNG4, GOLGA6L10, GOLGA6L4, GOLGA6L9, GOLIM4, GOLT1A, GOT1, GPC4, GPR161, GPR180, GPR39, GPR87, GPRC5C, GPSM1, GPT2, GPX8, GRAMD1B, GRAMD2A, GRB10, GRB14, GREB1, GREB1L, GRHL1, GRIN2B, GRK5, GRN, GSDME, GSN, GTF2IRD1, GTPBP2, GULP1, GXYLT2, GYG1, H2AZ1, HAGHL, HAPLN3, HAS3, HAVCR2, HAX1, HBE1, HBP1, HCN2, HECTD4, HECW1, HEG1, HERC1, HERC5, HES1, HES4, HFE, HIF1A, HIVEP3, HKDC1, HMGN3, HMGN5, HMMR, HMOX1, HNF1B, HNF4G, HNRNPA1, HNRNPA1L3, HOMER2, HOXA11, HOXB13, HOXB2, HOXB3, HOXB4, HOXB5, HOXB8, HOXB9, HOXC6, HOXD8, HPSE, HRG, HRH1, HSD11B2, HSD17B11, HSD3B7, HSH2D, HSPA13, HSPB8, HSPG2, HTATIP2, HTR7, IAH1, ICMT, ID3, IDH1, IER5, IFI35, IFTAP, IGF2BP3, IGF2R, IGFL1, IGSF3, IL1A, IL1R1, IL1RN, IL20RB, IL21R, IL23A, IL32, IL6R, INAFM2, INAVA, ING1, INHBA, INHBE, INPP4B, INPP5B, INTS3, IQCJ-SCHIP1, IQSEC1, IRAK1BP1, IRF5, IRF6, IRF9, IRS2, ISCU, ISG20, ISL2, ISY1-RAB43, ITGA1, ITGA6, ITGB1, ITGB8, ITPKB, ITPR2, ITPRID2, ITSN1, JAG1, JAG2, JAK2, JAZF1, JCAD, JDP2, JMY, JPH1, JUN, KCNAB1, KCNC4, KCND1, KCNG1, KCNH3, KCNJ11, KCNK3, KCNK6, KCNN4, KCTD18, KDM4A, KDM4D, KHDRBS3, KIAA0040, KIAA0513, KIAA0586, KIAA1217, KIAA1958, KIF13A, KIF20A, KIF21B, KIF2C, KIF3C, KIF5A, KIFC3, KIRREL1, KITLG, KIZ, KLF12, KLF16, KLF6, KLF7, KLHDC7B, KLHL17, KLHL21, KLHL29, KLHL35, KLK6, KLRC2, KPNA4, KRCC1, KRT13, KRT14, KRT15, KRT16, KRT19, KRT20, KRT222, KRT5, KRT6A, KRT6B, KRT8, KRT81, KRTAP2-3, KRTCAP3, KTN1, L1CAM, LACTB2, LAMA2, LAMA3, LAMB1, LAMB3, LAMC3, LAMP3, LARP6, LARP7, LAT2, LBH, LCN2, LFNG, LGALS3BP, LGALSL, LGR4, LHFPL6, LHX6, LIF, LIPG, LIPH, LIX1L, LMNA, LMO4, LOC100996709, LOC102723728, LOC102724428, LONP1, LONRF1, LONRF2, LPAR1, LPIN2, LPP, LRAT, LRFN1, LRIF1, LRP1B, LRRC37A3, LRRC46, LRRC49, LRRC8C, LRRCC1, LTK, LTN1, LURAP1L, LUZP1, LYPD6B, LYPLAL1, LYST, MAB21L4, MACF1, MACIR, MACROH2A2, MAGED1, MAGEE1, MAGI1, MAL2, MAMDC2, MAML2, MAMLD1, MAN1A1, MAN2A2, MAN2B1, MAOA, MAOB, MAP1A, MAP1B, MAP1LC3B, MAP1LC3B2, MAP2, MAP2K1, MAP2K3, MAP3K15, MAP3K21, MAP7D1, MAPDA, MAPK11, MAPK15, MAPRE2, MAPRE3, MARCHF3, MARCHF4, MARCKS, MARS1, MARS2, MAST2, MATCAP1, MBD5, MBOAT1, MCAM, MDN1, MED13L, MED7, MERTK, METAP1D, METRNL, METTL4, MEX3B, MFAP3L, MIA2, MICALL1, MICALL2, MILR1, MIMS1, MKKS, MKX, MLPH, MLXIPL, MMP1, MMP23B, MNT, MOCOS, MOK, MOSPD1, MOSPD2, MPP2, MPP7, MR1, MST1R, MSX1, MT1X, MTBP, MTCL1, MTERF2, MTHFD2, MTSS2, MTUS1, MUC1, MUSK, MXRA8, MYB, MYBL1, MYC, MYCL, MYH15, MYH9, MYL9, MYO6, MYOF, MYOM3, MYPN, NADK, NADK2, NAGS, NARS1, NAT1, NAV3, NBPF19, NCALD, NCEH1, NDRG1, NEBL, NECTIN3, NEDD4, NEDD4L, NEK11, NEK3, NEMP2, NEO1, NEU1, NF2, NFATC2, NFE2L1, NGEF, NGFR, NIBAN1, NINJ1, NINL, NIPAL2, NIT1, NKX6-1, NLRC5, NLRP1, NLRP2, NME1-NME2, NMU, NOG, NOMO2, NOP2, NOP56, NOTCH3, NOXO1, NPAS2, NPHP4, NPIPB13, NQO2, NR1D1, NR2F1, NR4A1, NR4A2, NR4A3, NR5A2, NRG1, NT5E, NUCB1, NUCB2, NUDT7, NUDT8, NUP88, NUPR1, NXT2, OCLN, ODAD2, OGFOD2, OGFRL1, OIP5, OMA1, OPLAH, OPN3, OR51B2, OR51B4, OR51B5, OSBPL1A, OSBPL3, OSGIN1, P3H1, P3H2, PABIR2, PABIR3, PABPC1L, PACSIN1, PACSIN3, PAG1, PALLD, PALM2AKAP2, PALM3, PAM, PANX2, PAPOLG, PARD6A, PARP8, PASK, PBX1, PCBP4, PCK2, PDCD2L, PDCD4, PDE10A, PDE2A, PDE4B, PDE4D, PDE9A, PDLIM1, PDLIM2, PDLIM3, PDLIM5, PDZD7, PEA15, PECR, PELI1, PELI2, PER3, PERP, PEX5, PEX7, PFKFB3, PGAP1, PGD, PGPEP1, PHC1, PHGDH, PIF1, PIGP, PIGV, PIK3C2B, PINK1, PIP5KL1, PIR, PITPNM2, PKIB, PLA2G6, PLA2G7, PLAT, PLAU, PLAUR, PLCB1, PLCE1, PLD6, PLEKHA2, PLEKHA4, PLEKHA6, PLEKHB1, PLEKHF1, PLEKHG1, PLEKHG2, PLEKHG6, PLEKHN1, PLGRKT, PLK2, PLPP1, PLPP3, PLPP5, PLTP, PLXNA2, PMP22, POC1A, PODXL, POLE4, POU6F1, PPARGC1B, PPFIBP1, PPIL6, PPM1B, PPM1H, PPM1L, PPM1M, PPP1R13L, PPP1R14C, PPP1R1C, PPP1R3D, PPP2R5B, PPP3CA, PPP3CB, PPRC1, PPTC7, PRAG1, PRDM1, PRDM16, PRDX1, PRELID2, PRKAA2, PRKCA, PRKG2, PRPH, PRPS2, PRR11, PRR36, PRRG4, PRSS16, PRSS23, PRSS53, PRSS8, PRXL2B, PRXL2C, PSAT1, PSD3, PSMB9, PSMD10, PSPH, PSRC1, PTER, PTGER4, PTGS1, PTK2B, PTP4A1, PTP4A2, PTPDC1, PTPN1, PTPN12, PTPN14, PTPRG, PTPRJ, PTPRK, PUSL1, PWWP3B, PXMP4, PXN, PYCR1, RAB31, RAB3B, RAB40A, RAB43, RAB5B, RABEP2, RAC2, RADIL, RARG, RASA1, RASAL2, RASL11A, RASSF8, RBCK1, RBL2, RCAN1, REEP2, REEP3, RELT, REP15, RERG, RFX2, RGCC, RGS17, RGS2, RGS3, RHOQ, RHOV, RIF1, RILPL1, RIOX1, RMI2, RNASEL, RND1, RNF128, RNF144A, RNF185, RNF19B, RNF215, RNF217, RNF223, RNF32, RNF43, RNFT1, RNFT2, ROBO3, ROBO4, RP9, RPP30, RPS6KA5, RRAS, RRP12, RSL24D1, RSU1, RTL8A, RTN2, RUMY2, RUNDC3B, RUSC2, RYR1, S100A14, S100A4, SACK1B, SACS, SAMD3, SAMD4A, SAMD5, SAMHD1, SATB2, SAV1, SCARA3, SCHIP1, SEC14L1, SEC14L2, SEL1L, SEL1L3, SEMA3A, SEMA3B, SEMA3C, SEMA7A, SEPHS2, SERPINB2, SERPINB5, SERPINB8, SERPINE1, SERTAD3, SESN2, SFN, SFXN3, SGK1, SGK3, SGMS2, SGPP2, SGTB, SH2B3, SH3BP4, SH3BP5L, SH3KBP1, SH3TC1, SHANK2, SHANK3, SHC1, SHFL, SHMT2, SIAE, SIK3, SIL1, SIPA1L3, SKI, SLAMF7, SLC12A2, SLC15A1, SLC16A13, SLC16A5, SLC16A6, SLC1A4, SLC1A5, SLC20A1, SLC22A15, SLC25A10, SLC25A19, SLC25A53, SLC29A1, SLC2A3, SLC2A4RG, SLC31A1, SLC33A1, SLC35A1, SLC35A5, SLC35D2, SLC35E4, SLC35F6, SLC37A2, SLC38A10, SLC38A3, SLC43A1, SLC43A2, SLC45A1, SLC4A3, SLC4A7, SLC5A1, SLC6A8, SLC6A9, SLC71A1, SLC7A11, SLC7A5, SLC9A1, SLC9D1, SLFN5, SLIT2, SLK, SMAP1, SMARCA1, SMARCA2, SMG1, SMIM14, SMIM30, SMPD3, SMTN, SNAI2, SNX30, SNX9, SOCS1, SOCS3, SORBS1, SORL1, SOS2, SOWAHC, SOX12, SOX13, SOX4, SOX8, SOX9, SPATA13, SPATA17, SPATC1L, SPCS2, SPEF1, SPRR1B, SPRR2D, SPRY1, SPRY2, SPTB, SPX, SQOR, SRD5A3, SRGAP3, SRXN1, SSH2, ST6GALNAC5, STEAP1, STEAP2, STK40, STN1, STON2, STPG1, STRIP2, STXBP6, SULT1A3, SUMF1, SUMO1, SUMO3, SUN3, SUSD3, SUSD6, SVIL, SYBU, SYNE2, SYNPO2, SYT1, SYT12, SYT7, SYTL1, SYTL4, TAF11, TAGLN, TBC1D19, TBC1D20, TBC1D32, TBC1D4, TBL1X, TC2N, TCAF2, TCAIM, TCEA1, TCEAL8, TCEANC2, TCF7L1, TCN2, TEAD1, TEAD4, TEF, TENM3, TENT5B, TESK2, TFAP4, TFCP2L1, TFR2, TGM1, TGM2, THBS1, THEMIS2, TIAM1, TIAM2, TIMP1, TINAGL1, TIPARP, TLCD2, TLCD4, TLN2, TLR3, TLR6, TM4SF1, TM7SF2, TMC4, TMCC3, TMED7-TICAM2, TMEM109, TMEM125, TMEM131L, TMEM144, TMEM158, TMEM184A, TMEM200A, TMEM201, TMEM221, TMEM255B, TMEM268, TMEM41B, TMEM45A, TMEM51, TMEM52, TMEM63C, TMEM65, TMEM81, TMEM92, TMOD1, TNFAIP2, TNFRSF10B, TNFRSF1A, TNFRSF21, TNFRSF25, TNFSF12, TNIK, TNRC18, TOM1L1, TOM1L2, TOX2, TP53INP2, TP73, TPBG, TRAF1, TRAF3, TRAPPC9, TRIB1, TRIM15, TRIM16, TRIM27, TRIM3, TRIM38, TRIM56, TRIM69, TRIML2, TRIO, TROAP, TRPV1, TRPV6, TRUB1, TSC22D1, TSC22D3, TSEN15, TSHZ1, TSLP, TSN, TSPAN1, TSPAN15, TSPAN18, TSPAN5, TTC21A, TTLL11, TTLL3, TTYH2, TUBA4A, TUBE1, TWF2, TWIST1, TXNDC12, TXNRD1, UAP1L1, UBALD2, UBIAD1, UCP2, ULBP1, ULK1, ULK2, UNC5B, UPP1, URB2, USP40, UTP14A, UTP20, VAMP1, VCAN, VDR, VEGFA, VGLL4, VOPP1, VPS13D, VSNL1, VWA1, VWA5A, VWA5B2, WARS1, WARS2, WASF3, WASHC2C, WDR25, WDR45, WDR5, WDR72, WHRN, WIPF3, WNK2, WNT16, WNT7B, WNT9A, WSB2, WWC1, WWC2, WWTR1, XDH, YARS1, YIPF4, ZBED2, ZBED3, ZBTB17, ZBTB18, ZC3H11B, ZC3H12C, ZC3H14, ZC4H2, ZCRB1, ZCWPW1, ZCWPW2, ZDHHC1, ZDHHC11, ZDHHC11B, ZDHHC14, ZDHHC18, ZDHHC21, ZDHHC9, ZFC3H1, ZFP14, ZFP30, ZFP36L1, ZFP36L2, ZFP90, ZHX2, ZIC2, ZMYND19, ZNF106, ZNF114, ZNF136, ZNF211, ZNF225, ZNF251, ZNF26, ZNF266, ZNF28, ZNF296, ZNF304, ZNF320, ZNF385A, ZNF385B, ZNF391, ZNF416, ZNF440, ZNF45, ZNF468, ZNF485, ZNF487, ZNF512, ZNF514, ZNF530, ZNF541, ZNF548, ZNF551, ZNF566, ZNF585A, ZNF586, ZNF607, ZNF613, ZNF616, ZNF620, ZNF688, ZNF697, ZNF704, ZNF711, ZNF724, ZNF75D, ZNF804A, ZNF84, ZNF875, ZNF91, ZSWIM9
Column: 41598_2024_74391_MOESM2_ESM.xlsx-E_ATF4-def_vs_HCT116_Tg8-Unnamed_2

Genes (805): ABCA12, ABCA3, ABCB1, ABCB6, ABCC2, ABHD3, ABTB3, ACAP3, ACOT11, ACOT13, ACP7, ACSM3, ACTL8, ACYP1, ADAM19, ADAM21, ADAMTS14, ADGRF1, ADGRG1, ADM2, AGO1, AGRN, AHNAK, AHNAK2, AJUBA, AKNA, AKT3, ALCAM, ALDH1L1, ALDH2, ALPK1, ALPK3, AMOTL1, ANK2, ANKRD2, ANKRD22, ANKRD29, ANKRD52, ANKRD6, ANO1, ANTXR2, ANXA10, ANXA2, AOPEP, AP3S1, AP4S1, APOLD1, ARC, AREG, ARHGAP11B, ARHGAP24, ARHGAP29, ARHGAP31, ARHGAP33, ARHGAP40, ARHGDIB, ARHGEF19, ARHGEF2, ARHGEF28, ARL14EPL, ARL17B, ARL4C, ARMCX5, ARTN, ASNS, ATF4, ATG12, ATL1, ATN1, ATOX1, ATP2C2, ATP6V0A4, ATP6V1E2, ATP8B1, ATP9A, ATXN1, B3GALNT1, B3GALT5, B3GNT4, BBS10, BCAM, BCAR1, BCL11B, BDNF, BEX2, BLACAT1, BMP4, BMP8A, BTG1, BTNL9, C11orf65, C14orf132, C1R, C1orf116, C21orf91, C3orf80, C9orf72, CACNB4, CALB2, CAMK2D, CAMK2N2, CAPN6, CARD9, CARS1, CAV2, CAVIN3, CBR4, CCDC122, CCDC149, CCDC69, CCDC77, CCDC88A, CCDC9B, CD101, CD109, CD22, CD44, CD55, CD59, CD99, CDA, CDC25C, CDC42EP2, CDIN1, CDKN2B, CDKN3, CDS1, CEACAM1, CEACAM19, CENPQ, CEP120, CEP170, CFAP92, CHAC1, CHRD, CHRNB1, CHST4, CHST6, CHST7, CILP2, CLCN6, CLMP, CLYBL, CMTM7, CNTLN, CNTNAP2, CNTNAP3, CNTNAP3B, CNTNAP3C, COBL, COBLL1, COL13A1, COL4A4, COL4A5, COL4A6, COL5A2, COL9A2, COPS8, COQ2, CORO2B, CPA4, CPEB2, CPEB3, CR2, CROCC, CRYBG1, CRYM, CSKMT, CSTA, CTSC, CUEDC1, CYB5R2, CYBB, CYP1A1, CYP24A1, CYP39A1, CYSRT1, CYTH4, DAP, DAPP1, DCLK1, DDIT3, DDIT4, DENND2B, DENND5B, DGKE, DGKQ, DHRS2, DHTKD1, DLL4, DLX1, DMRT1, DMTN, DNAH1, DNAI4, DNAJC4, DNASE2, DNMBP, DNMT3B, DOK3, DPP4, DRAXIN, DSC2, DST, DUSP6, E2F4, ECM1, EFNB2, EGFR, EHF, EIF2S3B, ELOVL6, EMB, EMP1, ENC1, ENKD1, ENO2, EPB41L4A, EPPK1, EPS8, ERAP2, EREG, EXPH5, F2RL1, FABP6, FAH, FAM107B, FAM167A, FAM193A, FAM234B, FAM241A, FBLIM1, FBXO44, FGF9, FGFBP1, FGGY, FHAD1, FHIP1A, FIP1L1, FKTN, FMNL3, FN3K, FOS, FOXL1, FOXO1, FRMD5, FUT1, GABPB2, GALNT10, GALNT5, GARS1, GATA3, GCNT3, GDF11, GDF15, GDPD1, GFY, GJB3, GJB5, GK, GNAI1, GNG4, GOLT1A, GOT1, GPC4, GPR15, GPR162, GPRASP2, GPRC5C, GPSM3, GPT2, GPX8, GRAMD1B, GRAMD2A, GRB10, GRB14, GREB1L, GRIN2B, GRIP1, GSDME, GSN, GXYLT2, H4C14, HAPLN3, HAS3, HBE1, HBP1, HCN2, HECW1, HEG1, HERPUD1, HIPK2, HKDC1, HLA-DRA, HMGN5, HNF1B, HNF4G, HOXB3, HOXB8, HPCAL1, HPSE, HRK, HSH2D, HSPA13, HSPA5, HTATIP2, HTR7, HYAL1, IAH1, ID2, IDNK, IFI35, IFIT2, IFITM1, IL17RE, IL18, IL20RA, IL20RB, IL21R, IL6R, ILDR2, INAVA, INPP4B, IRAK2, IRF1, IRF5, IRS1, ISL2, ITGA10, ITGA6, ITGA7, ITGB4, ITGB5, ITGB8, ITPKA, ITPKB, ITPR2, JAG1, JDP2, JUN, KCNG1, KCNH3, KCNN4, KDM7A, KIAA0040, KIF21B, KIF26B, KIF3C, KIRREL1, KIZ, KLF12, KLF15, KLHL17, KLHL21, KLK10, KLK6, KLRC2, KLRC3, KLRK1, KRCC1, KRT15, KRT81, KRT86, KRTAP3-1, KRTCAP3, KSR1, L1CAM, LACTB2, LAMA2, LAMA5, LAMB1, LAMB3, LAMC2, LAMC3, LARP7, LGALS1, LGR4, LHFPL6, LIF, LIPG, LIX1L, LMO4, LONRF1, LONRF2, LPAR1, LRATD2, LRG1, LRP1, LRP1B, LRRC46, LRRCC1, LTBP2, LTK, LTN1, LURAP1L, LY6G5B, LYNX1, LYRM7, MACF1, MACROH2A2, MAL2, MALT1, MAMDC2, MAML2, MAML3, MAMLD1, MAN2B1, MAP1A, MAP1LC3B, MAP3K8, MAP7D1, MAPRE3, MARCHF4, MARCKS, MAST4, MATCAP1, MCAM, MDGA1, MEF2C, MEX3B, MIA2, MIMS1, MKI67, MKX, MLLT3, MLXIPL, MMP23B, MOB3B, MOCOS, MOK, MPP7, MR1, MSH4, MTUS1, MUC1, MUSK, MXRA8, MYCL, MYH15, MYH16, MYO7A, MYOM3, MYPN, NAAA, NAV3, NCALD, NCAM1, NECTIN3, NEDD4, NEDD4L, NEK3, NEO1, NES, NHSL3, NIBAN1, NINL, NIPAL2, NKD1, NKX1-2, NLGN3, NLRP2, NME1-NME2, NMU, NOTCH2NLR, NOXO1, NPC2, NR2F1, NR3C1, NR4A1, NREP, NRIP1, NRP1, NRP2, NT5DC3, NT5E, NUP88, OCLN, ODAD2, OLFML2A, OMA1, OR2A7, OR51B2, OR51B4, OR51B5, ORAI3, OSBPL1A, OVOL2, OXCT1, P2RX5, P3H1, PABIR2, PABIR3, PACSIN1, PAM, PAPOLG, PARP10, PATL1, PBX1, PCBP4, PCDH1, PCK2, PCOLCE2, PDCD4, PDE10A, PDE4B, PDE4D, PDE9A, PDLIM5, PDZD7, PELI2, PERP, PET117, PGD, PHC1, PHF11, PHGDH, PIP5KL1, PIR, PKIB, PLA2G7, PLCB2, PLD1, PLEKHA6, PLEKHA7, PLEKHB1, PLEKHG1, PLEKHG5, PLGRKT, PLK2, PLPP3, PLTP, PLXNB1, PMEL, PNPLA5, POLE4, POLR1E, PPIL6, PPP1R1A, PPP3CA, PRAG1, PRF1, PRICKLE1, PRIMA1, PRKAA2, PRKCG, PRPS2, PRR36, PRSS23, PRSS53, PSAT1, PSMB9, PSPH, PTER, PTGS1, PTK7, PTPDC1, PTPN14, PWWP3B, PXMP4, RAB19, RAB31, RAB38, RAB3B, RAB40A, RAP1GDS1, RASAL2, RASGEF1B, RASSF2, RASSF3, RASSF8, RBCK1, RBM24, RBM43, REC8, RERG, RGL3, RGS16, RGS17, RGS2, RHOB, RHOBTB2, RHOU, RHPN1, RINL, RMI2, RNF43, ROCK1, RPP30, RPS6KA5, RTL8A, RYR1, S100A14, SACK1B, SALL4, SAMD3, SATB2, SAV1, SCNN1D, SCUBE1, SEC63, SEMA3A, SEMA3B, SEMA3D, SERINC2, SERPINB1, SERPINB5, SERPINB9, SERPINE1, SESN2, SGK1, SGMS1, SH3BP4, SH3TC2, SHANK2, SHISA4, SHROOM2, SIAE, SIPA1L3, SLAMF7, SLC16A6, SLC1A3, SLC1A4, SLC1A5, SLC20A1, SLC27A1, SLC2A3, SLC35A1, SLC37A2, SLC39A10, SLC43A1, SLC4A3, SLC52A3, SLC6A9, SLC71A1, SLC7A11, SLC7A5, SLFN5, SLIT2, SLK, SMIM30, SMPD3, SMPDL3B, SMTN, SNAPC5, SNPH, SNTB1, SNX15, SNX30, SNX9, SOCS1, SORL1, SOX13, SOX4, SOX9, SPARC, SPATA13, SPATC1L, SPCS2, SPNS2, SPON1, SPP1, SPRY2, SPTB, SPTBN5, SQOR, SRGAP3, ST6GALNAC5, STC2, STN1, STXBP6, STYK1, SUN3, SUSD3, SYNCRIP, SYNE2, SYT3, SYTL2, TAGLN2, TBC1D19, TCF7L1, TCN2, TECTA, TENM3, TENT5B, TES, TGM2, THRB, TIAM1, TINAGL1, TLCD2, TLN2, TM7SF2, TMC4, TMCC3, TMEM117, TMEM184A, TMEM200A, TMEM221, TMEM255B, TMSB15A, TMTC1, TNFRSF10B, TNFRSF21, TNFRSF25, TNFSF12, TNIK, TNS2, TNS4, TOMM5, TP73, TRAPPC2B, TRIB3, TRIM6, TRIML2, TSC22D1, TSC22D3, TSEN15, TSHZ1, TSPAN18, TUBA1A, TUBB4A, TWIST1, TXNRD1, UCP2, ULBP1, ULK2, UNC13D, UPP1, USP2, VAMP1, VANGL1, VCAN, VEGFA, VRK1, VSNL1, VWA1, VWA5A, VWA5B2, VWA7, WASF3, WASHC2C, WDR6, WNK2, WNT16, WNT7A, WSB2, WWC2, XBP1, ZBED2, ZBTB17, ZBTB18, ZC3H11B, ZC4H2, ZCRB1, ZCWPW1, ZDHHC1, ZDHHC11, ZDHHC14, ZDHHC21, ZFP14, ZFP30, ZFP36L1, ZHX2, ZNF106, ZNF136, ZNF211, ZNF225, ZNF251, ZNF26, ZNF266, ZNF268, ZNF28, ZNF304, ZNF320, ZNF365, ZNF385A, ZNF385B, ZNF391, ZNF416, ZNF417, ZNF440, ZNF45, ZNF462, ZNF468, ZNF485, ZNF493, ZNF530, ZNF541, ZNF547, ZNF548, ZNF551, ZNF559, ZNF566, ZNF585A, ZNF586, ZNF607, ZNF608, ZNF613, ZNF704, ZNF711, ZNF724, ZNF84, ZNF860, ZNF875, ZNF91
Column: 41598_2024_74391_MOESM2_ESM.xlsx-F_ATF4-def_vs_HCT116_IGG8-Supplementary_Table_2F_Contrast_ATF4-def_IGG_8h_vs_HCT116_IGG_8h; 41598_2024_74391_MOESM2_ESM.xlsx-F_ATF4-def_vs_HCT116_IGG8-Unnamed_1

Paper: PMC11447041 (part 3 of 5)
